Paper: PMC5432245
Gene lists read by software from the paper's tables and supplementary files (Rummagene). Names were converted to human gene symbols, whatever the organism studied; row order is not kept.

Column: oncotarget-08-26129-s002.docx-0-Gene_Symbol
Caption: (>1.5-fold change, FDR< 0.05), 58 were upregulated while 100 were downregulated (Figure 5A and **Supplementary Table 4**)
Genes (154): ADAM17, ADAM28, ADPGK, AIG1, AK2, AKR1C3, ALCAM, ANP32E, ASAP1, ATP6V1A, ATP8B1, CASP2, CATSPERE, CCDC148, CCL2, CCNG2, CCNI, CD36, CD86, CDC5L, CDK6, CHD2, CPAP, CTNNB1, CXCL6, DNAJC14, DOCK4, DSG2, EBF3, EDNRB, EGR1, EIF2S3, EIF4B, EMC1, ENPP5, EPB41L3, EPSTI1, ERGIC1, ESYT2, FAM13A, FBXL20, FCGR2B, FGL2, FH, FLI1, FOXN3, GBP1, GFM2, GIMAP4, GIMAP8, GPHN, GRB10, HERC4, HERC6, HIBADH, HNRNPH1, IFI27, IFI44, IFI44L, IFIH1, IFIT1, IFIT2, IFIT3, IFIT5, IFITM1, IGSF6, IL15, INPP5D, ISG20, KCNE3, KLRC3, LGALS2, LRATD2, LY96, LYZ, MDM4, MLLT10, MMP1, MPEG1, MSH6, MSI2, MX1, NAB1, NAV3, NEK3, NLRP3, NSD2, NTS, NUCKS1, OAS1, OAS2, OASL, OCLN, OGT, P2RY14, PARP9, PDE7A, PDGFC, PHACTR2, PIGC, PKIB, PMP22, PSEN1, PSPC1, PTBP2, PTGR3, PURA, PXK, QKI, RANBP9, RAP1A, RBPJ, RC3H1, RGCC, RSAD2, RWDD2B, RXRB, SCG3, SENP7, SERPINB10, SERPINB9, SIK3, SLC9D1, SMARCA2, SMARCC1, SNAPC3, SP1, SPP1, SQLE, SRSF4, STAP1, STIP1, STK38, SYCP1, TBC1D9, TGDS, TMED2, TMEM255A, TMPO, TNFRSF11A, TOB1, TRRAP, TXLNB, UST, VPS41, WSB1, XRN2, YIPF5, ZBTB10, ZBTB16, ZDHHC21, ZEB1, ZNF146, ZNF227
